Source: Rummagene, which extracts columns of genes from supplementary tables. Genes are given as human symbols even where the study used another organism, and not in the table's order.

Genes (37): CD68, CD33, TNFRSF8, MME, PDX1, PMEL, GATA3, BCL2, FCGR1A, PWWP3A, CXCL13, CD163, TFRC, CD38, POU2AF1, CD5, CD7, MPO, NCAM1, LMO2, FUT4, ITGB3, CR2, LEF1, PAX5, FCER2, SPN, TIA1, ACVRL1, SDC1, CD99, PECAM1, CD8A, CD34, CD4, BCL6, PAX8
Column: 13104_2025_7354_MOESM1_ESM.docx-0-Antibody

Paper: PMC12243422
